Paper: PMC11550462 (part 3 of 3)
Source: Rummagene, which extracts columns of genes from supplementary tables. Genes are given as human symbols even where the study used another organism, and not in the table's order.

Column: 41598_2024_78580_MOESM5_ESM.xlsx-Sheet1-Gene_Name
Genes (2476): KRT13, SLC2A4, DGKI, TNIP3, ACTA1, MTCL1, KAZALD1, DES, GADD45B, DYNLRB1, NHSL3, B3GNT7, TEAD3, DNAJB4, DIDO1, NFKBIA, CAMK1, ERBIN, CYBB, SH2D3C, FIRRM, WDR90, NSDHL, GRTP1, TMEM176B, GRK6, PEAK1, LHX6, CHFR, CD53, IER3, GBE1, VIT, GSDMD, DMAC2, CYTL1, TRERF1, CST7, TMEM200A, SLCO2B1, TMEM123, FDFT1, LBP, MT-ATP6, CD86, RHPN2, APMAP, PTGFRN, SESN1, SNORC, C11orf96, PLCB3, FGFRL1, NOTCH4, SGK1, EPHA2, TKT, IFT27, ZNF135, MT-CO2, EPHA1, MMP9, GNG3, PXDN, NOG, NLN, ALDH1A3, GPR34, RHCG, TCF21, TMEM245, TPM2, CNBP, OXCT1, DENND2B, TTYH2, BOK, MACC1, HSPG2, PARVA, CCN4, SLC5A3, EHBP1, C2orf72, RNF144B, TMEM63B, CORO1A, DCP1B, RDH12, DRAM2, CCDC170, MTF2, TMEM97, MKNK2, TMTC1, HACE1, JADE2, ACAT2, GPR146, TMEM117, ATP4A, ZEB2, ACAN, KMT5C, EMB, PSMB10, VILL, ASB13, ITGB8, VWF, FOSL1, DTNBP1, NCOR2, SLC47A2, ENPP1, FCGBP, CHPT1, MMP24, ADAMTS20, ZNF281, RSAD2, BAG1, VIM, RETREG1, TMEM53, GPX2, LRP3, TAF4B, C1orf35, RBPMS, FERMT1, CPT2, MYH7B, FZD7, TSPAN3, TMX4, ZC2HC1A, TBC1D30, DHCR24, GALNT18, PDIK1L, SANBR, S100A12, HAS3, TLR8, ANKRD50, ANGPT2, STK10, LMNTD1, NTNG2, ACADL, THY1, ELL2, MESP2, TIMM17B, RNF215, ENTREP3, RBFOX3, WDR44, WNT7B, CRYBG1, PHETA2, IPPK, NT5C, H2AJ, FLNC, CASP14, MAP3K5, SBSN, CAP1, EBF1, CKM, PIM3, BMF, MT-CYB, MICAL3, GNAS, TMEM184C, HSPBAP1, NOXO1, GPM6A, VGLL3, GIP, GOLGA4, RAD51D, MEGF9, SPIN3, PLK3, WARS1, METTL26, TUBG2, ABL1, CERT1, SOCS1, RASEF, PCDH9, FGGY, ADAP1, ZNF554, LDLRAD3, CDYL2, SLC35E2B, LPCAT3, XXYLT1, WWC2, PLPP1, RORC, CHST1, ECM1, RASGEF1C, NLRX1, GPR84, GUCY1B1, PEMT, ITGA5, LAPTM4B, EPB41, SNED1, DCLK3, COLGALT1, SYNJ2, UBE3B, MELTF, MACROD1, DPYSL2, TRAF1, ERN1, ECRG4, CEP112, SLIT3, AKR1B1, LRMDA, TPM4, TLR2, MRPS10, BRCA2, SORL1, VAV1, FGD4, SLC25A16, PDLIM1, KHDRBS2, FZD5, STAMBPL1, SOBP, RASL12, SMARCC1, TBC1D1, UPP1, PERM1, HMGCS1, CXCR4, GXYLT1, IQCK, SFXN5, RBKS, DLST, RTN4R, CHSY3, SERPINI1, LRG1, NR2C2AP, PROSER2, CLN6, RASL10B, SH3BP4, ADHFE1, MRTFA, MSI2, DNAJC6, ACSL1, F13A1, GEMIN6, CHST7, SELENOP, PFKFB3, TAPBPL, WWP2, G0S2, HCLS1, CACNB3, MAPK8IP2, KLHL3, RAB3D, SESN2, BARX2, FBXO4, WDR86, GLS2, SEPTIN4, BMPER, ATP8A2, TOP1MT, MATN1, OSBPL1A, ARRDC3, MBLAC2, NAV3, ALDH1L2, MXD4, DAPK3, PLIN2, PPP3CA, CAMK2G, SNX18, MISP, DDT, HK2, NPR3, PPEF1, JAKMIP3, ADCY7, RAPGEF5, CHN2, FAM111A, MLKL, VMO1, LMNA, PDK3, DLG5, NKG7, ARMCX1, PCDHGA3, RPL11, AKAP12, FOXA3, TECTA, ITM2C, KDM7A, MSX1, FAM110D, PDGFD, C1QTNF12, ITPK1, PLEK, PTPRJ, COL4A2, WFS1, RAB11FIP4, PDE8B, SMAP2, ALDH3A1, JAZF1, CTH, MRAS, ETV5, VWCE, SLC12A7, PCDHGB1, FRMD3, NUP35, C16orf54, KLHL29, CCN2, ARNT2, CROCC2, PWWP3B, ATXN2, PTPRF, DKK3, RBM8A, CCN5, LPAR6, NIN, EIF4EBP3, ETV4, CNTN3, GUCA1B, SDC4, ABCA5, BAMBI, USP2, FADS3, ZNF395, NOS2, TNFAIP3, ROBO1, EFEMP2, RPS10, GPRASP1, KLF9, GDF6, DENND4A, CCNJL, CSRNP1, SLCO4A1, MSMO1, PLAU, PPP1R3C, LACTB, FASTKD1, TMEM26, ANO8, FBXO33, FCER1G, ADORA2B, LZTS3, MSX2, S100A2, KCTD15, GXYLT2, SPNS2, ACTN2, SNAI1, MKRN2OS, GNAQ, EPB41L4B, TPP2, GLT8D1, AKR7A2, DDX25, AJUBA, ACE2, KSR1, FNBP4, SLC38A7, TUB, TMEM145, C10orf105, RABIF, ITGB1, LATS2, BMP4, YEATS2, ANXA6, RCAN2, CRACR2A, SDK2, PPP1R3F, NEK8, HES1, CD68, INTS6L, WFDC1, ARHGEF3, AGPAT4, S100A3, CREB3L1, ISG15, CCNQ, GRINA, RND1, SLC38A4, GRHL3, PREX1, PHKA2, THBS3, PIK3AP1, SGCE, ZSCAN9, CFD, PCNA, RNF227, CAST, SCLT1, ABCA3, CP, SOD1, IFT56, SRPX2, BMAL2, SERP2, TEC, FOXQ1, MYSM1, CD37, RIBC1, ACTB, HLX, FES, SLC31A2, DPY19L3, MTHFD2, AOAH, PLCXD2, TMEM98, TAF1D, CDK8, MAP2K6, BCLAF3, MXRA5, EFHC1, RXRA, CALML4, HDAC7, GNMT, NPFFR2, CLDN7, SLC29A1, F3, MAGT1, SPARCL1, PIK3IP1, GPRASP3, RHOF, MRPS26, SLC9A7, CCDC190, SPOCK3, DUSP10, CAMTA1, PHLPP1, CTSD, NPAS3, ELN, TRIB3, HSPB6, EXOC6, IL11, KIF18A, VSTM4, GREB1, P3H1, HAUS1, GLIS1, BRI3BP, SAT1, AHRR, IVNS1ABP, PLPPR2, OSMR, PPRC1, DAAM2, TMEM51, VPS9D1, SERPINB9, KCNA6, HMCES, TLCD5, RSRP1, SMARCA4, SVIP, GDF9, ADAMTS17, EFCAB11, BAIAP3, ABCG1, FAM131A, RAMP3, TSTD1, DCSTAMP, CBX6, MTMR11, ATRNL1, SVEP1, ZSWIM5, NCKAP1L, ARSD, TGFB1I1, BPIFC, SPCS3, LAPTM5, GABRP, RUBCNL, TEKT2, ABHD5, EFEMP1, INSC, BICD1, FBXL14, LRP4, SEPTIN11, ROR2, WDR1, GARNL3, BTBD16, TMEM107, NALCN, OAF, SFRP2, MAF, OPA3, ARRB1, ORMDL3, SLC38A3, CIRBP, RAP2B, PDZRN3, MTUS1, IBSP, COLEC11, RS1, TMED7, CFLAR, CCDC112, COLGALT2, DIPK1A, RPAP1, PDCD4, COL7A1, EPHA4, ASAP3, ITGBL1, FOXO4, NLRP6, MYO10, VSIG10, SPIN4, TEAD2, CIDEC, PODNL1, CPED1, MAP7D1, SCML2, ACOT9, PHF5A, BMP7, EN1, POU2F1, LPCAT1, FLI1, TCF7, FAM3C, LIMA1, SIGLEC1, SEMA4D, SLCO3A1, NCF2, SENP6, WWC1, GEM, SNX30, SLC26A2, PIGY, STXBP2, TMEM120B, ROMO1, PDLIM4, STIM1, PRDM8, MED12L, MYL9, RCN1, ACSL4, TNFRSF19, TNNI2, PLEKHF1, TIMP1, TLN1, ZNF704, TAC1, DIXDC1, FHL2, RPA2, TRIM7, SYCE3, BEND7, KIZ, RAB27B, PTGES, PALLD, ENTPD5, PTPRC, OGA, CCL3L1, ADGRG2, AKIRIN2, FLNB, FGD3, PCK2, HMGN2, ALKBH7, ANKRD11, GAN, ROM1, DCLK2, CDK14, TPST2, HSPA2, MAGIX, PMVK, SLMAP, C4A, ARSI, PPP1R1A, DIMT1, FAM216A, PRSS22, REXO5, S100A6, ELFN1, C1S, MINDY3, TMEM92, WBP1L, CSF1R, TRIM25, DNMT3A, ACER1, CILP, MYLK4, ARSJ, NFKBIZ, ADAMTSL4, GLI3, RYBP, MED30, PAQR3, CPEB3, IKZF2, FGF1, KBTBD11, ADGRE1, ZNF469, BATF, PLXNA1, SHISA3, CCBE1, FREM2, RAB17, GINS2, FNDC10, SUSD1, RPS27, NCMAP, VKORC1, MCOLN2, ANKRD35, GBX2, DRC8, SP7, C1QL3, RTN2, TRAK2, DCUN1D3, HSD17B7, TNIK, COL11A1, NID1, BTG2, FSTL1, CD9, LYN, CFAP90, EBP, RAB39B, AIG1, SLC49A4, BACH2, AIF1L, FIBIN, CAVIN1, SORD, KCNH2, DKK1, RAB3IL1, MAP3K20, RAP1GDS1, ANKRD46, SUSD5, PLVAP, TMA7, DTX2, ZNF606, SERPINE1, TBX2, PLEKHA1, ST3GAL3, INHBB, GPR161, PLSCR4, PCYT1B, PHTF2, FAR1, MARCO, KLHL17, ARL15, HECTD1, PTPN3, FOXC1, RNF114, CENPB, LPIN1, P2RX6, TGFB3, FANCA, COL2A1, PCDH12, CHEK2, ECT2, NNT, SAMD11, F2R, PAFAH1B3, LRTOMT, SLC27A1, ABTB2, MT-CO3, CEP89, ZNF550, RNF39, GDF5, MTSS1, BCL2L12, DDR1, IL2RB, HERC4, FBXO36, TSPO, LIN7B, GANC, CLCF1, SNRPD2, S100PBP, PLEKHB1, EPHX4, SORCS1, RPL23, SUN2, PSPH, PNOC, CGREF1, IL17RB, SPRY2, RTN4RL2, POMT1, GLIPR1, EFR3A, SLC6A13, S100A8, ARHGEF17, FDXR, PLEKHA2, MXRA7, ZFHX3, STK40, TNFRSF11A, NOTUM, RFC2, ARHGDIB, IMPDH1, COL5A2, AKR1D1, DNAJC27, BMX, LMO7, ETS1, LINGO1, SPA17, FAM114A2, TRAPPC2L, REEP2, DHRS3, RPS12, EXO5, PSMF1, RGS4, MXI1, PHLDB2, RFLNA, YTHDC2, WHRN, NOTO, ABHD8, HOXA4, SLIT2, SFT2D3, SLC6A9, SLC19A1, ZC3H12A, ANGPTL7, CLIC5, LAMA4, ENO3, TSR2, IGFBP4, CCL11, TMEM198, GPSM3, KIF3C, ARHGEF2, DUSP8, PFKFB2, KCNK7, KIAA0930, PPM1K, MMP25, PXYLP1, IMP4, CHN1, ZFAND2A, ITGAL, CD82, KPNA7, MT-ND4L, ZMAT3, TNFSF11, CRYL1, MDGA1, ACP5, TSSK4, IGSF3, KCNMA1, VWA5B2, RIN3, ADAM12, HOXA9, WNT2B, APAF1, ZDHHC2, CISH, COL8A1, P3H2, TPT1, BATF2, CDA, TSPAN17, CSRP1, AGRN, GATA6, TIE1, BST2, GFM2, SNX32, ZBTB7C, RIMS3, TACC2, EPB41L3, COX6B2, RELCH, NDRG2, ANKRD6, CPAMD8, ARHGEF15, RRAGC, FNBP1, IL6R, NUPR2, SMPD3, JCAD, SERPINA1, BEX1, PNPLA2, FAM81A, SYNE3, HSD11B1, ACAT1, RUSC2, CMPK2, PCSK7, RDH10, TLR3, RPS16, ATP5ME, HIC1, MPPED1, CCN6, RPS6KA2, EGFLAM, RORA, MCM7, LHPP, UCK2, ALPK3, RHOJ, BCL2L14, SMTN, GCH1, KIAA1614, PCOLCE2, MFGE8, PKN3, ACTG2, TBC1D9, ARC, YARS1, USF3, CYP46A1, ADCY6, ATG4A, INPP4B, CDKN2C, UBE2H, HDIP1, PTPN21, GPR68, HAT1, AOC2, RPS3, NKIRAS1, CEND1, ANGPTL5, HOXA10, MAP3K8, PDGFA, CLCA1, COX7A1, PRX, ARHGAP29, KCTD10, NPHP3, CXorf38, TIPARP, PTGES3L, NECTIN3, AMER1, NHSL1, LSM3, CACNA1G, DRP2, STEAP3, EXTL2, RPL34, TGFBR2, SYNGR1, TNFRSF13C, CTIF, RUFY2, SYT7, RAP1GAP, BRWD3, TEPSIN, DHX34, MMP12, USP53, ZBTB18, PNP, PDLIM5, TSPAN4, RHOQ, INPP5A, ABHD4, GKAP1, UTS2R, ODF2L, GBP2, ASIC1, NDE1, MGP, ARHGAP23, PTGS2, RELL2, NETO2, ABTB1, NFATC4, PLXNA2, PYROXD2, DSC3, PCDH19, BDKRB2, GNAI1, PTPRZ1, IFI35, MYOC, IL2RA, KCNN4, RPS28, PPIP5K2, CEP104, ARL6IP5, JAG1, ECEL1, MFN1, ARL9, HYCC1, HSD17B10, HMG20B, B4GALT7, LGR4, EMILIN3, ANKRD2, HLF, LDHA, ALDH2, UBE3D, GALNT5, EXOC2, MT-ATP8, CPQ, ZBTB16, RNF128, FBLN2, MCTP1, ARHGAP42, NCALD, PAWR, MOXD1, CACNB1, IRX3, C1QTNF2, ATP1A2, DCAF6, KLF8, LMCD1, ENTPD3, TMEM106A, PHF20L1, TTC39C, MGLL, SCFD2, NRM, PTGS1, CSNK1G1, NEDD1, NAALADL1, DTYMK, BCAS1, PIGB, SSC5D, HOXA1, KDR, PAQR4, KPNA3, IGFBP2, SCARA5, HBQ1, ANKRD53, ADAMTS16, LAMA3, PACSIN1, INPP5J, CARNS1, KCNN3, RAB20, BPI, CNIH3, GPR156, SMURF1, PLCL2, FARP2, SLC39A8, SOD2, ADD3, ME2, MTMR8, CYRIA, CPT1A, SIPA1L1, ANKRD13B, PLEKHA7, CYP7B1, MYORG, GADL1, HSPA4L, RGS20, CCDC50, LGALS1, TARS3, TCF7L1, RABEP1, TMEM248, MRAP2, KLF13, CLUH, FRMPD3, NT5DC1, LCP2, GYG2, TFAP4, ASCC3, SLC6A12, SNX9, SLC22A3, PRDX5, POLR2I, TAPBP, ANPEP, CMKLR1, LENG8, TACR2, IKBIP, SYNC, EMC9, CUL2, NXT2, TSPAN9, TAF9B, MMP23B, CUL7, C3, LAG3, NCOA4, TGM2, LRRC4, SH2B2, PROB1, HTT, RND3, CLIC2, KIF5B, FJX1, RGS8, THBD, SGCB, MAGEL2, ZSCAN25, SDCBP, CASP7, PSPC1, ZNF710, JAM3, SLC46A3, ZFC3H1, UNC45A, RPL37, ACTR1B, KANK3, SERPING1, PAG1, SLC25A23, PRR7, RAMP2, PET100, ALDOC, SLC8A3, COL5A1, TPMT, CD302, NYAP1, GPR155, REV3L, FHL3, FHAD1, HIP1R, EMP3, TENM2, ALOX5AP, NUDT16, GNA13, RUNX1, CHD9, VASH2, TBXA2R, RASAL2, NFIB, KIAA0319, CA12, PLCD3, TRAPPC8, EIF3A, SMDT1, EPS8L2, PLXNA3, NKD2, ABCC3, FZD8, WDR62, GASK1A, DPT, ZSWIM8, PROS1, TRIM13, LYZ, CSTPP1, FRMD4A, FGF19, ACOXL, MATN3, ADGRB2, PTGR1, DPY30, CHD5, CRABP2, ACSS3, FBN1, CEACAM16, SNX22, RFX2, CHRDL1, PPP3CC, SIRAL2, SPINT1, LARP6, CCL5, NOL6, SMIM5, STK17B, VLDLR, SCIN, MYH9, ATP11C, CMTM4, BMP2, SCML4, PALMD, ESPN, ARID5B, PROM2, NMT2, ACER2, CRLF1, STC1, LIF, IL17D, TMEM147, MR1, IMMT, TTC14, DEUP1, SNX10, MPZL1, YBX3, C5, PDXK, DIAPH2, SCN9A, SPATS2L, SPC24, ACAP3, SLC28A1, NR4A3, ACAP2, LNX1, ZNF385A, DYNLT4, PANX1, SATB2, N4BP3, TSPAN18, CREBRF, PARD3B, RASL11B, IGF2BP3, SPINT2, TIFA, WSB1, MANEAL, ARHGAP36, OSR1, RALA, HSPA12A, GLI1, RSPO1, CASP10, OSBPL11, CYP4V2, UST, KIAA1549, VGLL4, ARHGEF37, PPP1R12A, CDCA7L, TEAD1, GSTO2, RASSF4, ASNS, ACOT7, CDV3, AQP3, FLYWCH1, MAP1A, PRKCG, ERMP1, PTPN13, RARA, SLC66A1, TSPYL2, TSC22D1, ST6GAL1, PAX6, MTMR12, TTLL7, REM2, THRB, HACD2, DKKL1, HSDL2, DYRK3, HTR4, FER, TNK2, MYO19, ADD2, OPRK1, SCARF1, ATG14, TNFRSF1B, PLAAT3, NDNF, MIA3, KPNA5, BCL2A1, PDE2A, CUBN, EML2, DNMT3B, C1QC, MAN1A1, COL16A1, PITX1, RUNX2, ITPRIPL1, CD109, PDLIM7, ENTPD6, VEZT, SLC25A11, KCNJ8, SUGP2, PNRC1, SYNGR2, JDP2, CNNM1, PACRG, ZBTB12, ZNF853, CLIP4, DNASE1L3, CBX8, ID1, ACOT13, NMNAT3, NAPRT, LRP8, CYP24A1, PDE1A, FAM180A, STARD13, NTRK2, ANO6, DEXI, MMD, EEIG2, GALNT16, ATF6, FBXO42, BEND4, GSE1, FNDC4, SORBS1, KIF1C, PLD3, GLTP, RERG, MST1, PCDHGB4, DCXR, EXOSC6, TMBIM1, SSTR5, EMCN, IFRD1, SCRG1, ARSG, GALNTL5, TNFRSF11B, CALHM5, TAGLN, LRRK2, LPAR5, LRFN3, DTNB, MS4A7, BCAP31, RARB, LDB2, PRSS12, HEY2, CHST15, ST3GAL5, USP40, HDDC2, P4HA2, CALD1, ARG1, FBLN1, TICAM2, ARSB, LRRC15, EMP2, ANKIB1, SEMA4F, TNN, FKTN, CLEC3A, PLA2G3, CERS4, AEBP1, JAKMIP2, CD72, KCNC4, NFE2, MAMDC2, HCFC2, SH3YL1, RWDD2B, CROT, ESYT2, CYP2R1, KLF7, SYNPO, DKK2, VCL, KIRREL1, GSTCD, RAB33A, TMEM132A, RHBDF1, RPL30, CFAP418, RBFOX1, TLX1, CNN1, PDE5A, PPP1R3E, SERPINB11, TPK1, AMOTL1, SERPINF1, PELI2, C1QB, FMNL1, B4GALNT3, ALDH3B1, BAHCC1, CPLANE1, C1QTNF7, MAT2A, B4GAT1, MAP4K3, NENF, EGFL8, PITRM1, TMEM61, YPEL2, GALE, RPS27A, ARMCX5, RPS26, PCDHB5, PIGO, MTFP1, GOLGA3, BMP6, FGFR1, RMDN1, FAM178B, TM7SF2, SCD, DCN, ESR1, TLR1, DEF8, AKAP6, USP31, DMXL2, LITAF, ETV2, TAMM41, NT5DC3, MGAT4A, P2RY11, JPT1, FUNDC1, PTH1R, SGIP1, HAPLN1, ENPP2, INSIG1, LAMB1, PKIG, TSPAN6, SLC2A13, HID1, RDH14, SFRP4, FOLR2, POLR2F, NUDT2, PIGP, FGL2, MAPK4, ETFDH, RPP21, AP2M1, HOMEZ, AMOTL2, COL1A2, PLEKHG2, MT1A, THEMIS2, SIRAL1, LRATD2, TRIM62, CSPG4, TOPBP1, ZCCHC17, BRSK2, ARHGAP4, BNIP3, TATDN3, MATN2, CEP170, FYB1, TRPV2, FLRT2, DDAH1, GAS6, SLC10A4, GPX7, MEOX1, MLANA, PPP2R1B, POLE3, ZNF544, PIP4K2C, SMAD6, CDK6, CYB561, RASSF10, FOXRED2, LTBP3, MAST2, CPXM1, CAPN10, COA3, COMP, GPX3, SCAMP1, DOCK6, FUZ, S100A1, RGS16, XYLT1, GNG7, ALAS1, YES1, DSEL, CCDC184, IRS1, MVD, HSPA12B, CLCA2, GTF3C1, FOXF1, MRS2, ZFPM1, VANGL1, BTBD7, CHAC1, BAIAP2L1, AACS, SLC6A6, TMEM171, RPS19, LSM4, MICAL1, EHD2, PAX1, ITGA10, ABCC10, EHD3, CASP3, INSYN1, IL13RA1, KCTD2, INHBA, CFAP210, C11orf91, COL1A1, CARD6, RAPGEF3, PKIA, FST, SALL2, ARHGAP6, PROCR, FKBP10, GDAP1, OTUD7A, MOV10, GABBR2, NT5E, NXPH4, EBF2, DCBLD1, TESK2, GAB1, MASP1, FYN, GAS2, FAM221B, EXOSC4, CMTM5, IGFBP6, AGA, BCAS3, FN1, YBX2, SNRPA, SOX5, GPX1, RPS17, PSAT1, ACSL5, CTNNBIP1, CTPS1, TGFB1, ENC1, PLXNA4, RAB4A, SLC16A3, DZIP1L, PNPLA6, PLCG2, CDH22, CLEC3B, C15orf62, HEATR3, SDR39U1, PPM1J, WDR76, TUBA8, CFL2, NALF2, COL12A1, TEF, AP3B2, PTGER2, SCRN1, APCDD1, DBP, SLC5A9, CDON, ME1, VWA1, PER2, DGCR2, CERCAM, TXNRD3, DLL4, SOX18, GCA, MAP7, SRPX, SYNJ1, ITM2A, ENDOD1, MYBPH, ABHD3, EIF4EBP2, WTAP, PREX2, CTRC, RPS29, TSPAN13, MBD3, BICD2, WTIP, GALK2, MPDZ, AMDHD1, GNG2, PDE4B, BEX3, UAP1, PIP4K2A, CHST10, SDC2, ABCA1, HEATR5A, ASPN, STKLD1, PLA2G4A, FOXO3, CACNG7, HESX1, KCNC3, AMPD3, SPON1, NOD1, ZNF790, RIMKLB, ADGRG6, SHC2, MVK, PTN, SNTB1, AP5B1, PTGIS, RHOU, ARSL, CCDC28B, NOS3, EXD1, TRPM6, RHOBTB2, PARP11, KCNG1, CTSH, CD74, PPP1R35, ITGA6, MICAL2, VANGL2, MAPK7, NECTIN1, ARHGAP33, PRDM1, PSTPIP1, RSBN1, MEGF6, POLR3A, EXTL1, RAB23, ZNF219, APOD, SH3PXD2B, HAUS6, IARS1, S100A14, SYN1, HSPB8, MAN2A1, SLC16A13, SUMO2, ESM1, REEP6, CDO1, FCMR, EIF2AK4, GCAT, AASS, SHMT2, PRR16, PIM2, NGF, REEP3, DIP2B, GRAMD2B, MLLT6, GRIN2D, USP9X, SLC16A2, LSAMP, ANKRD63, PTPRS, DHTKD1, TGFBR3, S100A9, RB1CC1, CRELD1, PARP8, CDKN1A, CCDC40, ANKRD42, CCDC107, B3GALT1, TMEM204, EID2, PCED1B, SGCG, FN3K, STK26, PTBP3, SDC3, C19orf81, RAI1, SNRNP25, ZYX, GNA14, CALR3, PTX4, RPS15, MFAP5, SLC25A20, SLC48A1, MTSS2, TRPV4, SPSB1, PIGK, SOD3, PON2, CYP2B6, GLB1, BICC1, PXK, CDC50B, FBXW8, MYCT1, NDST1, ENTPD7, NGEF, BCDIN3D, ALDH4A1, DNAI7, KRT80, VAMP8, FERMT3, TWNK, PCNX1, ZNF484, RNASEH2A, NDP, ZBTB46, NCAPH2, IFI30, CLIP3, ARHGAP21, KLHL42, HS1BP3, CHORDC1, CSF2RB, SLC27A3, CCN1, NBN, PRKCQ, SRGAP1, TLN2, WNT16, ADCY2, FBXL20, CA13, MTLN, HERC6, LAMB3, ADAMTS2, EPDR1, SLC16A4, SEPTIN10, ZNF532, ARHGEF28, CTXN1, CLU, CD14, SREBF2, PCDHGA9, SMAD7, ARHGAP5, SERPINH1, MMACHC, FBXO10, CARMIL3, EPM2AIP1, GPC1, CDH2, TANC2, ANKRD52, THBS1, CARS1, DCBLD2, SUPT20H, APOLD1, SEC11C, KIF17, COL11A2, TMED10, BMP1, CEP164, ADAM9, F7, MBOAT1, UBXN11, SLC12A4, WLS, SIX1, TLCD1, SH2D5, MYBL2, NAP1L2, GORAB, PTPN22, NHERF1, PTK6, B3GALT4, IL21R, ISM1, APC, GPCPD1, TRABD2B, CBLB, EIF3K, PHF1, MAGI3, PGM2L1, AXIN2, FRZB, SMIM19, S100A10, RASGEF1A, WNK3, LURAP1L, PCDHGA2, APPL2, COXFA4L3, CCDC149, SNAPC1, ZNF367, SLC66A2, ARHGEF16, PIGV, ANGPTL2, DYRK1B, RGS5, DRGX, JCHAIN, RNF135, PNKD, FOXF2, EPHB3, ZNF568, MT-ND2, ARHGEF25, FSIP1, POLM, ANO5, ANTXR2, TTLL12, NID2, C1QTNF6, ABCB10, FOXC2, CACNA1A, NRIP3, FZD9, SRPK3, ARID5A, RALGPS2, CYP1B1, EHHADH, PIH1D1, LHX9, MIMS2, RGS22, APOBEC3B, WNK1, GMDS, RAI14, CCDC80, PCDHB6, MYO1E, LACTBL1, CAMSAP2, IRAK2, PEG10, FAM167B, TENT5B, ACACA, TXNIP, DRAM1, FERMT2, PPIC, COL5A3, S100A13, DOP1A, OTULINL, MAPK13, CLDN11, HIPK4, ZC3H12C, CD47, SLC25A27, HAPLN3, VEGFB, CARMIL2, DNAJC13, IGFBP3, FBXO32, SLC2A5, ANKRD29, SH3BGR, SMPDL3A, TREX1, MEDAG, MRPL17, REXO2, BDH2, NUDT8, PITHD1, GSDME, CORO2B, SHISA2, HOMER2, RNF152, RAB27A, JMY, FABP3, ABCB6, METTL1, HMGN5, ZNF771, ADCY5, SLC35E4, NFAT5, BAK1, INTS7, MFAP4, MT-ND4, SPRN, CAGE1, HTR6, C1R, KCNQ5, CTHRC1, PKDREJ, GJA4, DAAM1, COL3A1, ZNF366, VGF, CPZ, IQCB1, KMO, CHI3L1, CHRAC1, CDKL1, OSTM1, MTMR4, STRADB, DAGLA, AFMID, TTC29, ATG9A, MMP3, TGFB2, TFAP2A, DHRS13, PAPPA, CRISPLD2, MMP8, EEF1D, C1orf116, MTRFR, RDH11, ERG, NMB, SPARC, PRKCI, FTL, MALT1, KCND1, TUFT1, PARP4, FGF9, SMPDL3B, NIPAL4, NRN1, PRIM1, IL1RAP, PDIA5, CILP2, CADPS2, CDH5, SLC16A9, ATL1, NKD1, ROGDI, REM1, MMP13, FDPS, RGS17, NCKAP5L, FGF18, TAOK3, XG, PIM1, FAM53B, FHOD3, ADAM19, CHADL, SLC5A10, PSMC3, MARK4, RGS14, PTPN18, SH2D6, CBX7, PGLYRP4, CCDC122, H3-3A, PTK7, RASSF7, SYBU, KCNS1, PDE3A, SKIL, GATA3, RNF150, TEX26, TMEM169, AGPAT3, E2F3, MEGF11, POC1B, CACNA1C, SPI1, PRKCZ, DAPK2, SREBF1, TMEM86A, CLSTN2, NOX4, CCL20, EPHB1, AP4E1, FAXDC2, CD48, MAP3K1, MMP28, PHF19, ESYT1, SFMBT2, OAZ1, KYAT3, SEC31B, TOPAZ1, SACK1G, SESN3, MAP1B, EFHD2, MYOZ3, FOXO6, SAMD12, TNFRSF6B, UCHL1, GJB6, ACTN3, PRDM11, PRKAA2, SHFL, WAS, ADAM8, BAZ1A, TSPYL4, ATXN7L2, NDRG4, PTX3, TMEM100, NPNT, MIOX, LUZP1, TMEM158, FAS, CIDEA, COQ8B, PREB, WARS2, TMEM223, STING1, MFSD12, KCNA5, CTNNBL1, FZD2, ABCC5, IRAG1, IGFBP5, SEMA6A, TLK1, TMEM62, CEP83, EPS15, CREB3L2, COL26A1, HLA-DRA, RFTN2, PALM2AKAP2, AZIN2, PIP4P2, ITGA11, ZFP2, EIF4EBP1, PLAG1, MRPS6, AIF1, MAFB, COX19, ROBO4, LAMC2, C6orf132, PKLR, GAP43, FIGN, SBF1, SAMD3, PPIH, SP4, POPDC1, LIFR, MT2A, ZNF354C, BST1, PEX7, XTBD1, APBA1, PIR, CCDC85B, SLC1A2, CDT1, DIO2, NDUFB10, CLIC6, ROR1, ADGRE5, KCNA1, DLG3, EMILIN2, TAX1BP3, TRNAU1AP, TRPS1, UNC119, ELMOD3, LMOD1, PHACTR3, F2RL2, ZBED2, PSME2, ETV1, SYCP2, NXN, DGUOK, SNAPC5, LOXL2, CCDC9B, GAS1, CC2D2A, RCAN3, ITSN1, DOCK5, HAUS8, TWSG1, SERPINB7, ACBD4, ELOVL4, MAB21L3, SMARCD3, AREG, C1QTNF8, CCR1, CPNE8, ESAM, LAMC3, FBXO48, PTPRE, ITGA8, TMEM176A, GP9, KDM4A, AMIGO1, RPS11, TIMP3, ODAD1, ACTN1, NKX3-1, FGR, GRID1, TUBA4A, MSRB3, TNFRSF21, SRRM3, PRRX1, HDAC9, CACNA2D1, SAMHD1, FRMD4B, FSTL3, SEZ6L2, SH3BP5, RFXAP, MAOB, DYNLL1, RAB19, HSPB1, RRAD, ZNF423, TPCN2, HOXC13, PRRG4, MGAT5, RANBP3L, ANKRD10, CYTH4, KCNK5, MYBPHL, CRB2, CDH13, CHRM2, ECM2, CCL14, STRA6, EFNA1, PLEKHG5, TSC22D3, CA11, FOLR1, RPS6KC1, TMC6, NPTX2, GRB10, CXCL8, RARRES2, ATP13A3, GPRC5A, SH3BGRL3, TCF4, CCDC85C, ADORA2A, KRT14, PPFIA4, KIAA0319L, CIITA, SLC7A2, ZNF483, ANKH, ANKRD33B, ADAMTS10, DNPH1, SPON2, MKNK1, DNAJB2, COXFA4L2, GOLGA5, ZDHHC13, KLF6, PLEKHH2, RIT1, PLA2G6, CHAD, FILIP1L, ERBB2, AMIGO2, C1QA, RASA1, PLCD1, ATG9B, CRISPLD1, HDAC10, PLOD3, RSPO2, CNNM2, UXT, KIAA0753, TRMT112, PTHLH, SYT8, SLC4A4, TEX12, LRRC1, CNDP2, EVA1A, RB1, ZNF232, ZBTB20, MFNG, MT-ND3, COX10, AFAP1, CAPN1, SCNN1B, SYT9, KIFC2, ZKSCAN2, IRX1, SERPINB5, KIF1B, ZCCHC24, PCDHGA8, PLSCR3, SNRK, HSPB7, ZMYM2, KANK1, ARHGEF10, CD93, FADS6, OLFM1, RIMKLA, EML4, FAM78B, TTC28, LRRC8E, ABCA9, LINGO4, CD200, MECOM, GDNF, FZD1, C2CD2, CCDC3, MAP4K5, TMEM59L, TPRG1, BLTP3A, PPL, C8orf34, SPP1, DCLRE1C

Column: 41598_2024_78580_MOESM6_ESM.docx-0-Gene
Genes (8): TAGLN, LUM, ACTA2, CILP2, AEBP1, PRRX1, FSTL1, PHLDA1
